Paper: PMC10953273
Gene lists read by software from the paper's tables and supplementary files (Rummagene). Names were converted to human gene symbols, whatever the organism studied; row order is not kept.

Column: 12933_2024_Article_2189.nxml-Table_1-Genes
Genes (6): CCL2, CD68, ICAM1, MMP2, NLRP3, TIMP1
